Paper: PMC10296805
Gene lists read by software from the paper's tables and supplementary files (Rummagene). Names were converted to human gene symbols, whatever the organism studied; row order is not kept.

Column: cancers-15-03201.pdf-6-Tumor_Marker
Genes (11): BRAF, CD274, CRK, EGFR, IDH2, KRAS, MET, TIMP2, TIMP3, TP53, VEGFA
